Paper: PMC11408614
Source: Rummagene, which extracts columns of genes from supplementary tables. Genes are given as human symbols even where the study used another organism, and not in the table's order.

Column: 41598_2024_72985_MOESM1_ESM.xlsx-Table_S1-Table_S1_Programmed_cell_death_related_signatures
Genes (1226): MAP1LC3C CD84 AP3B2 MLH1 ACSF2 PSAPL1 CDC42 RRP8 LPCAT3 AP3B1 ATP10B GSTP1 WDR24 UBQLN1 KIF1B ADRA1A LAMP3 TEX264 UBQLN4 PIP4K2C TMEM39A IFNG TNFRSF12A UBB DLAT MET PTGDR CYP1B1 DCC PRELID1 SIAH1 TRADD PCBP2 MLKL LRSAM1 GAPDH ABL2 CA9 BCL10 CASP2 SNX32 CHMP4C CLEC16A HSBP1 HSPA8 ATP6V0A4 CALCOCO2 ZDHHC3 BMP5 RET P2RX7 BCL3 TMBIM6 CD24 PHIP ARSB PPP1CA CAAP1 ZEB1 SCAF11 LAMTOR4 NOD1 BCL2L10 FERRY3 UMOD NACC2 CASP12 FHIT CSNK2A2 CLTB CTNS PTPRC EYA4 PJVK NFE2L2 PIK3C2A VPS26A EXOC1 GLS ACTB ING5 RUBCNL MADD PRKN CD38 GLUD1 CD44 IFNGR1 BOK PLA2G4A CP BBC3 SLC17A5 RUFY4 EIF2AK4 E2F1 CDIP1 NANOS3 CD27 AIFM1 AP4M1 MUC1 DIDO1 TRIM34 VPS35 RETREG1 PLEKHM1 NME5 CTSF EXOC8 GPSM1 UACA GAB2 TFEB RIPK2 FBH1 NFKB1 AP4E1 JAK3 HMOX1 ERP29 PPM1F VPS26B TMEM117 ARHGEF2 HIF1A ALOX5 IGF1 TGFBR1 PTPN1 RRAGD ATP5MC3 CD300A TP53INP1 TMC8 ITM2C RNF34 IFNAR2 ITPR1 TNFRSF1B NHERF1 ARRB2 GSKIP PLCG1 ZC3H12A NOD2 CTH CHCHD10 KLHL3 GOLGA2 IRF9 ATG5 CASP5 ATP5IF1 ADORA1 EPM2A BID MAN2B1 HSP90AA1 INHBA FTMT CTSZ HEXB MAP3K5 HDAC6 FXN EYA1 BAG6 CLTCL1 SAT2 TM2D1 SORT1 SLC31A1 PLEKHF1 ATP6V1H NLRP3 TAB3 RNF146 PIK3CD KDM1A PIP4K2B TRIM14 USP47 HGS FTH1 VDAC2 AMBRA1 STXBP1 MILR1 DRAM2 NPC2 PDHB HDAC1 GLB1 USP28 FAM162A GSK3B TMBIM1 PPP3R1 CHAC1 MFSD8 NR4A2 RAB3GAP2 G0S2 S100A13 TP63 JMY PDCD5 IFI27L1 ENTPD4 HMGB1 AP1G1 CASP10 NUPR1 ANXA6 ATP6V0A1 CREB3 BDNF MTMR4 LIPT1 GRINA WAC ZNF622 SPAG9 MAP3K7 ABL1 BMPR1B CTSK SRC TLK2 CLTA DAB2IP GPX1 SREBF2 TPP1 PRKD1 MAP1LC3B SORL1 SNAP23 M6PR CCK YWHAQ RHOA RPS7 PLK3 HSPB1 AIM2 TXNDC12 GSDMA MIF KITLG RAB3GAP1 PIP4K2A PIK3CB NOC2L ATF6 AP3S2 IKBKB UBE2K ZNF205 WDFY3 GNS LY96 RMC1 ELANE CTSL FZD9 TLN1 FLNA HIPK1 CHUK KAT8 MSX1 MFF GPR137B PHB2 IL1B HAX1 TMEM59 TRAF7 MSH2 CD63 DEDD TLR4 CD5 GSDMC TP53INP2 IL1A GLA ACSL5 CTSG USP13 MAP6 FASTK POU4F2 RASIP1 MTMR8 RPL11 CLNK PRNP CLN5 RPS3 TICAM2 FGF10 CUL2 PAFAH1B2 AP4B1 TRIAP1 MSH6 ZFYVE16 MYBBP1A CSF2 UNC5B IVNS1ABP FGA FGB PARP1 ARSA BCLAF1 ATF3 NLE1 IL13 PAK2 BECN1 SUPT5H IL20RA CD14 MAPK3 HYAL2 GPX4 PRKACA TCF7L2 LZTS1 SNRNP70 SNX4 ATP6V1E1 CBS VPS33B LAMTOR1 TRIM65 SERPINE1 RBCK1 BMP4 EP300 LGALS8 ATP6V1C2 AGA FBXO7 DNM1L DAPK2 TRIM27 NEDD4 ADPRS ELL3 IFNAR1 LAMP2 VPS13C DEF8 TPCN2 PIK3R1 MAPT IFNB1 CTSA CHEK2 HRAS URI1 BRSK2 GSK3A TRPM7 EIF2AK2 ACSL4 AP3M1 SYNPO2 RNF152 PDLIM1 EYA3 ACSL6 DSTN LGALS9 PSMD10 TRIM32 BAK1 SP100 PTGDS CAPNS1 TRAF5 PIK3R2 ZMYND11 IL13RA2 NAGPA TGFB2 SH3BP4 BNIP3L CPLX2 ZKSCAN3 MTCL3 TSC1 ALOX15 BTK CYBB STEAP3 YWHAZ RB1 FAIM2 NDUFS3 CHMP6 GNPTAB RACK1 SST SPTLC2 RALB HEXA FLCN TOMM7 STAT5B STK4 CIB1 MCL1 MEFV ATP2A3 TYK2 ERCC4 RTL10 IQGAP1 IREB2 ATP6AP1 HTT GHITM CTSW MOAP1 LAMTOR2 KRT18 FUCA1 BCAP31 MNT SEC22B FZD5 MAPK8 EEF1A1 SESN2 CAV1 ACVR1B RAB8A FES P2RX4 CDKN2D TNFRSF10B AGT SGSH GNAI2 IKBKE CCAR2 CAPZB VPS4A FER STAT3 JAK2 RELA LAT2 CRADD SIRT1 DELE1 NKX3-1 SYK PLK2 TAB2 STAT6 PHKG2 USP21 HYOU1 FOXK1 TIMM50 MYH9 GCC2 DNASE2 IL10RA FEM1B YBX3 HPS6 TOPORS TNFRSF25 TSC2 FGFR1 SGPP1 ZBP1 ICAM1 DDIT4 TMEM106B CX3CL1 NCK1 CXCL12 AKT1 ARF1 NGFR ATG13 NAGA DCN STAT4 TPD52L1 GALNS GM2A GATA2 IFNGR2 CHMP2B KEAP1 GLUD2 BNIP3 CASP4 PIK3CA PHLDA3 CDC37 PEBP1 LAMTOR3 CRIP1 TRIML2 CTNNA1 VPS33A ERO1A FAF1 SLC40A1 SVIP AUP1 SIAH2 BAG3 SIRT2 STK25 PIK3C3 TNFRSF10C MUL1 PIP4P1 NQO1 FOXO3 DAXX FBXW7 PLAGL2 VDAC1 BIRC6 STK11 NONO LAMTOR5 DEDD2 UBE4B GNAI3 RPL26 SLC1A5 PMAIP1 PPP1R13B FGG ADGRE2 FNIP2 ACO1 ACAA2 FGR ATP6V1B1 PDK1 GSDME TF YWHAB IL10 KAT5 IL6R PRKAG1 ATP6V1G1 PDX1 TRIM21 VDAC3 STUB1 CISD2 SLC11A2 SNX5 PIDD1 HNRNPK CASP8AP2 STING1 PCBP1 CYCS DDX5 GFAP ERCC6 SNAPIN BCL2L11 APPL1 SHH BCL2L1 UFC1 TRIB3 BMF TNFAIP3 GALC GPER1 PINK1 JAK1 LAMP1 MTMR3 TRIML1 TRIM5 SLC39A8 OPA1 HTR2B MLST8 DDIT3 TICAM1 PLAUR CAPN2 EYA2 MAPK15 IL6 OSBPL7 QARS1 SMG1 DEPP1 SHISA5 RTKN2 ULK1 AR HTRA2 PRODH SOD1 LEPR IFI16 CD68 SESN3 NEU1 PPP3CC NOS3 SEPTIN4 LARP1 PPARD PIM2 SLC39A14 MTCL1 GSDMB GOT1 PRKDC SERINC3 PARP2 AP4S1 ATG14 YWHAE ACSL1 HGF BIRC2 FSTL1 SHARPIN MELK NAGLU DNAJC10 TSLIG3A FGFR3 TYROBP POLB SCRT2 NGF WIPI2 TFDP2 S100A8 MAGEA3 ATP6V1C1 CTSB FADD AP1S3 DDRGK1 FOXO1 DEPDC5 SLC3A2 EMC2 HMGB2 LYN CASP9 SNAI2 BACH1 IFI6 RPL8 AKR1C2 CAPN1 MCOLN1 SGMS1 MAP2K5 IRF1 RFFL ACVR1 PDK2 STRADB LAPTM5 CLTC BORCS5 BDKRB2 PPP2R1B RHOT1 CHMP2A TRAF2 SLC8A1 TRIM22 UFL1 FASLG CDK5 AVP INHBB E2F2 NR4A3 TIGAR IGF2R ATG101 SFRP2 GGA3 SAT1 ATP6V0D1 ITGA6 ARL8B DAP3 BCL2L2 AP3D1 ASAH1 PTTG1IP FOXF1 SFRP1 DAPK1 BCL2A1 AEN SCOC PPID SH3GLB1 MAPK7 ORMDL3 WDR41 RPS27L XIAP ZMPSTE24 IFI27L2 CHMP1A NFATC4 EXOC4 COA8 ATG2A PROM2 HERPUD1 POLDIP2 GGA1 FDFT1 MIA CTSC SYTL4 HSPA1A EIF4G2 SNX16 FIS1 ABCB9 GNPTG ATP6V1D KDR SELENOK KLHL22 NOX1 MPV17L RNF183 TRIM6 MMP1 ATP6V1E2 RB1CC1 SREBF1 INCA1 ING2 TBC1D25 NLRP1 KDM4A PDHA1 IL12A RRAGC NFS1 INS AKR1C1 TPT1 ENO1 DDX47 FYN TRAP1 CTTN EEF1A2 YAP1 ARSG CAMKK2 PTGS2 TLR3 PPIA AP1M1 NOL3 CTSS SNAI1 UVRAG CD3E PRKAA2 AATF MYH10 TFPT STYXL1 CHMP4B NDEL1 DRAM1 STAT5A TRIM39 DAPL1 PADI4 GGA2 PRKAB1 ACTN4 ATP7A STXBP2 GCSH CDK5R1 GLS2 CHMP4A CRYAB PSME3 TAF9 MANBA MAPK9 IL7 USP36 PRKCA GCLM HGSNAT VAMP7 DDIAS PGD INF2 PIAS4 ZSWIM2 S100A9 STAT1 SESN1 MTDH P4HB PEA15 NPRL2 SCG2 MTF1 CREB3L1 ACSL3 ERBB3 YWHAG NLRP2 BRCA2 TNFRSF10A MARCHF7 MLLT11 SPHK2 VPS13D ATM NLRP6 BIK TRIM38 PF4 TGFB1 MYH14 TCIRG1 LTBR ACP5 VNN1 PLEKHM2 PARK7 CARS1 NDUFA13 RPS6KB1 NLRP7 CDKN1A FAIM CHGA ADRB2 CS EPO CAMK2B HYAL1 CASP1 ACER2 STK3 CHMP3 ATP6V1B2 STAT2 DAPK3 KXD1 BCL2L14 ROCK1 GZMB MAZ PLA2G15 TFDP1 COL2A1 LCK LGALS12 PRKAA1 TRIM68 POU4F1 WDR35 IDUA STBD1 BORCS6 KIF25 SLC38A9 NCK2 BAD HUWE1 ACP2 WASHC1 SENP1 PTGIS RPTOR SLC11A1 APAF1 IDS NBN ATP6V1A FYCO1 PPT1 CHMP5 YWHAH CTSD AIRE TFRC SIVA1 RUBCN SNX6 ITGAM HINT1 LAT FDX1 IRF2 RNF186 XBP1 SH3RF1 ERN1 FANCD2 EPHA2 IL4 RRAGA AP1M2 MAPK8IP2 GSDMD MTM1 TP73 HRK PTPMT1 LRRK2 NOG C9orf72 TRIM13 ATP2A1 PRKAB2 JUN GUSB IL33 UFM1 MT1G HIP1R DEPTOR SCN2A AP3S1 KRT8 USP30 TMEM150B LGALS3 SUMF1 FEZ2 RAB34 PPT2 ALOX12 CTSV SQLE FIGNL1 TNFSF10 CD74 ATP6V0C CASP6 GFRAL SMAD3 BLOC1S2 PPP1R15A CUL1 PRKAG3 NAPSA GAA KIT PSAP AP1S1 ABCC1 TERT FAS ITPRIP CFLAR PTPN22 UBA5 G6PD TP53BP2 MKNK2 GSS MMP9 UNC13D CAMP UCHL1 SMCR8 RHEB SNW1 SOD2 ATF4 BCL2 IL18 PAWR FTL MAPK8IP1 MTMR9 ABCA2 HIC1 CPTP WDR6 CIDEB PDIA3 ATG2B RHOT2 CD70 MTCL2 BRCA1 TMEM150C OPTN DNAJA1 CDH1 TBK1 NMT1 SNCA CD28 QSOX1 OTUB1 RAC2 CRH PDCD6 ATP6V0E1 TMEM161A GABARAP CUL4A TMEM39B ATP7B SGPL1 FADS2 TMEM109 ATP6V0A2 ERN2 SQSTM1 DAP TMEM102 DNASE2B CTSE FLNB ATP6V1G2 EIF2AK3 GCLC RAB7A USP10 PTH LAPTM4A SFN TNF WWOX FEZ1 RNF31 CASP8 PHF23 OGG1 STX4 TIMP3 TRIM8 GBA1 HSPA1B LIAS ZC3HC1 VAMP8 PRKAG2 NRBP2 ARL6IP5 SLC25A5 RETREG3 NLRC4 DBH AP1B1 ELAPOR1 AP1S2 DHRSX LGMN RNF41 CTSH WDR81 PDCD10 ATG7 AIFM2 ATP6V0D2 MT3 SCARB2 TNFSF12 EXOC7 IL2 MDM2 LACRT GDNF MYL6 CASP3 DPP4 SKIL AP3M2 MPO PRKRA LIPA CBL RRAGB RIPK1 ZNF385A TP53 CYLD PTEN PIH1D1 ARMC10 LEP CX3CR1 HIPK2 ATP6V0B DPF2 FBXL2 LAPTM4B SYVN1 PYCARD CD164 DYRK2 GATA4 PTPN2 PLSCR3 BAG5 DIABLO USP33 WNT4 SSTR3 CEBPB BCL2L12 ATP6V0E2 IFI27 MAEL BLK MRGPRX2 CDKN2A BLOC1S1 CUL3 CD2AP NPC1 SLC7A11 SELENOS STK24 TRAF1 AKR1C3 TREM2 HERC1 TNFRSF1A IKBKG FOXK2 GPR137 BIRC3 ITGAV DLD CHMP7 BAX HIP1 IL19 CLU PRKCD MAP1LC3A UBQLN2 TSPO PAK5 PLA2G3 MTOR RAF1 SRPX MID2 PERP NCOA4 AGTR2 RAB39B HMGCR THBS1 CLN3 RAB3A ACKR3 PSEN1 SPTLC1 EDA2R MFN2 HSPB8 SMPD1 PGAM5 PIK3CG TAF9B ACACA ATP13A2 TMEM150A IL4R SLC35F6 PPIF CUL5 CISD1 TPCN1 SCFD1 TIRAP ZNF385B SFPQ SPATA2 PML CTSO ASAH2 PRDX2 RNF5 DDX3X TMEM14A RIPK3 TBC1D14 EIF4G1 GATA1 IRGM GGCT PDPK1 PCGF2 CSNK2A1 PELI3

Column: 41598_2024_72985_MOESM1_ESM.xlsx-Table_S2-Table_S2_98_PCD-related_DEGs_between_PRAD_and_normal_tissues; 41598_2024_72985_MOESM1_ESM.xlsx-Table_S3-Table_S3_The_results_of_univariate_cox_regression_analysis
Genes (98): EYA1 ATP2A3 NOX1 COL2A1 CCK PLA2G3 MPO CD38 MET PTGDS MMP1 POU4F1 BCL2 CTSE BDKRB2 ACSL6 RNF183 CDK5R1 LRRK2 IFI6 FGB AGT ADRA1A MMP9 EPHA2 NOG DAPL1 MAPK8IP2 EEF1A2 FGA ANXA6 DDIT4 ATP6V0D2 ALOX15 TRIB3 SST TERT IL1A KITLG E2F2 FEZ1 CLNK PRKCA TLR3 FADS2 MRGPRX2 FGF10 KIT EYA4 AKR1C2 DCC ZNF385B TRIML1 CD68 IL19 PDX1 MTMR8 KIF25 CAV1 BDNF CLU SYNPO2 CDKN2A NR4A3 BMP5 DCN SNAI2 IL33 SH3RF1 CAMP PTGIS LGALS12 HRK UNC5B ELL3 SLC7A11 ERN2 PRODH RET PTGS2 CBS BRSK2 ACSL4 PIK3R1 S100A8 BIK TP63 HSPB8 CA9 ITPR1 CAMKK2 GSTP1 TIMP3 DNASE2B ATP10B LAT GATA4 TP53INP1

Column: 41598_2024_72985_MOESM1_ESM.xlsx-Table_S4-Table_S4_The_signatures_of_28_human_immune_cell_subtypes_from_a_study_by_Jia_et_al
Genes (771): IL17C RAB27B FCER1A SIGLEC14 IL10RB P2RX5 TOX4 FOXP3 INPP5F ASGR2 DOCK9 NFKBIA RPS7 LGALS1 TRAT1 PDCD1LG2 STAC WNT5B HVCN1 TACSTD2 FFAR2 DLL4 AKR7A3 ZCCHC2 THBD EMP3 NOL11 STAP1 FCAR SOX5 CREB3L4 MINPP1 ARL1 HEY1 BBS12 NRP1 MMP25 THUMPD2 CD47 RNF125 CYP27A1 CD151 RUNX2 FPR1 IGSF6 FCER1G FCRL6 ZEB2 CCL20 ALDH9A1 CD300E MOCOS BCL6 ENTPD5 TIMM13 CD86 DPP4 CLEC7A CCT6B CDC5L GZMH BIRC5 TREML4 SDCBP FSTL1 PTGDR2 AKNA GPR18 OFD1 CD63 GPT2 TNFRSF6B GREM2 EXOSC9 SEC14L1 ATM LCORL MARCO CSF1 HSPB6 DAPP1 GLUD1 SMAD4 STX4 GDE1 CDH2 NUF2 CAPG HUNK CYRIA RALB ARHGAP10 BLK CCL4 BTNL8 CD109 CD1D NOTCH3 GNG7 CLIC2 TCL1A PIK3IP1 ULBP1 NOS2 FZR1 CPA3 DCAF12 ABTB1 CSRP2 FKBP4 GABARAP METRNL PRC1 SLC18A2 SH3KBP1 AHSA1 KDM4C TPK1 RPS9 KIR2DS2 CD7 LRP1 CCNA2 WIPF1 TNFRSF10C IL17A C5orf15 CTBS SIT1 CCL14 LDB3 ENPP1 VIM CSF2RA CCL5 SNURF KIR2DS5 GPRC5C FERMT3 KLF5 GATM PGGHG IL21R DLEU7 RHOA ITGB4 CCR7 ATP5F1B CREB1 ABAT IL18BP DYNLL1 CSTA CCL1 IDH3A HRH1 IRAG2 ARHGAP15 ITK IKZF1 CSTB GSS CD207 ADAMTS12 CASQ1 CD53 DAZAP2 TFEC MICAL3 TMED2 CD19 PORCN MSRB1 KDR HLA-E PLVAP CCL21 RRP12 MAN1B1 C1GALT1C1 NME8 FTL CCDC88A SERTAD2 EIF3M SLC7A7 GEMIN6 MARCKSL1 ALDH3A2 ATIC DACH1 NR4A3 DAB2 SBSN USP9Y HDC EMP1 GSTA4 STEAP4 ACTN4 DRC2 TNFSF14 YBX2 CD37 CEACAM8 IL32 HSD11B1 MLST8 ATP5F1A MPZL1 NCR1 TIPIN FCGR3A UPK3A ALDH1A2 CLCN5 SPIB TAL1 SPCS3 SH2D6 RYR1 CFL1 ITGB1 CD8A FCGR2B GNLY CSF3R RNF141 AIM2 ABHD3 CCNB1 HLA-DQA2 FOSB CD79B DBNL PLAU LIPA PDCD1 C1orf54 ATP6V1A SKAP1 IRF1 CETN3 LSP1 CDK5 PTGES2 CTSD ADAM28 TRAF3IP2 BRIP1 CD38 SLC35B3 LRRC42 HSPA6 ADGRE3 REPS1 HSPA4 ITGAL DHFR GZMK HDGFL2 CLEC4C FASLG CDHR1 S100A8 TNIP2 S100A9 MS4A6A DUSP6 CDKN3 FCRLA TRIB2 TREML1 C2CD4A KLRF1 CD70 HLA-DPB1 KIR3DL2 CD302 MAPK7 DNAJC12 ILDR1 GZMA TAGAP CXCR4 BCL2L1 CCR9 CTSG FCGR2A DGKH CMA1 PELO CASP5 FGF18 UBASH3A AKT3 FUCA1 FRAT2 FPR2 LAMC1 SAMSN1 HNMT SELP RARA HAL HLA-DMB DOC2B CDK5R1 GPX1 ICAM2 HLA-DQA1 TNFRSF1A EZH2 KANK2 DDX17 CCL13 SFXN3 FURIN DAPK2 ENC1 IL17RE AXL ASGR1 IL17RC CD300LB ADAM12 STAT5A PARVG ANK1 UBD FCN1 ZCRB1 CASP3 RETREG1 GPR183 FGF7 EXOC6 CRTC3 CYP27B1 TSLP ETS1 EIF4A1 ERBB3 CARD8 IFI16 PHRF1 IGF2 KIR2DL3 GLS2 ALCAM ADAMTS3 P2RY14 CHST12 GIPR CRYBB1 KIR2DS4 CD6 CNR2 ACTG1 RRAGD TNFRSF17 CD300LF SIRPA CR2 KRT23 ADRM1 CENPF CCL3L1 CLEC5A B3GALNT1 CD200 APOBEC3A DUSP2 CD59 SLA HELLS GBP3 SRA1 BTN2A2 SELE IGFBP5 AHNAK TIGIT TXNIP TREM1 EGR3 EIF1 PSAT1 DAB1 IVNS1ABP CLEC10A CXCL1 CLEC9A DARS1 RPL37A CNPY3 BZW2 CTPS1 ITGA2B ITGA4 L1CAM PTGIR CLIC3 BCL11B HOXA1 CCL3L3 IGF1 NCAM1 EVI5 CD84 ABCB1 B3GAT1 ESCO2 SLC6A4 SELL IL26 ADCY9 KRT86 PRDX1 GPR65 DAXX FZD2 TNFAIP2 CXCR2 UQCRB NCF1 CD14 KIF11 FCRL4 CD2 FADD HIVEP2 PDCD6 DAPK1 ATP10D AHCYL2 STAB1 IL5RA RUBCN KIR3DL1 TLR9 C1QC XRCC6 FABP1 HS3ST1 CD96 FCRL5 CD36 AIF1 ITIH2 PTGS2 PDPN BST1 ACP5 LTK FBXO30 SIGLEC10 ACTR3 LONRF3 SORL1 CAMTA1 AICDA F12 NRP2 CLEC17A IARS1 RDX IL17F CHRM3 S100A4 FCRL3 PKM DEPDC5 GZMM LRRC32 SLC25A37 TREM2 BMI1 CCNA1 PECAM1 CXCR6 ITGAM PDE4B OSBPL1A COL5A3 CNR1 CYTH1 F11R MAGED1 LAIR2 RNASE2 COL23A1 CCL23 ASB2 FST PKD2L2 SIGLEC7 CLEC4A COX7A2L ACAP1 F13A1 KRT80 DDX55 HK3 RAET1E CLTB DLC1 MRC1 CAPZA1 PROK2 ADA2 CPM PRSS23 NDUFB9 HS2ST1 ADAM8 IL3RA CSNK2A2 IL2RB NCOA4 CBX6 GMPR IL4R EXO1 LTC4S CRTAM CYBB STAT5B PSAP FCRL1 CSF1R HTR2B TBX21 LILRA5 RCSD1 BACH2 GATA2 GRB2 BIRC3 CREB5 KLRG1 MBP FGF2 FRMD4A CD69 PLEK AQP9 PDGFRL CD180 IFITM2 ATP5MG UPP1 PTRH2 CD160 CD33 XPO6 DYRK2 IL17RA MPL CD83 CTSS PDIA4 NUCB2 NFATC2IP CD40 CDH3 RNASE3 FCRL2 SAV1 ST8SIA4 COL4A1 PNPLA6 B3GALT2 FCGR2C S100A12 C2CD4B RBMS3 MDH1 CD22 TLR8 MS4A1 ENG CTSZ ATP6V1B2 CCR2 RNF128 CD68 RGS1 HIGD1A NTRK1 CCL18 DUSP14 CD3D CDC7 IL23A AQP3 CFLAR CYLD PTGS1 NKG7 SIGLEC9 BST2 GM2A MICB KNTC1 CSE1L RTKN2 ANKRD22 CCL26 APOL3 DPYD SIGLEC1 CFHR3 FCGR3B CD3G CDC25C SIGLEC5 SLAMF9 FUT4 CNPY4 VNN2 SYNM ACADM MMD KIRREL3 FUT5 GRIN1 SIK1 CLEC1A LILRB5 CD4 MC5R TMPRSS3 HAVCR1 CD55 GAB3 KLHL21 PLA2G4A SP100 CXCR1 TRADD ALOX15 RGS16 KLRC1 LMNB1 RPS24 GASK1B ABCA1 SIGLEC6 CEACAM3 PSMC4 RAE1 MFAP3L IFT80 TYRO3 ADGRE1 PTGER2 GPR27 RAB1A IL12A AHCYL1 LAMP3 SIRPG ABCD1 MYL6B SIGLEC8 VNN1 CMKLR1 FOSL1 ELMOD3 ST3GAL6 CRTC2 NEFL RAB38 LGMN COL4A4 KLHL7 CALD1 ARHGAP25 SCG2 ZAP70 SPP1 SMCO4 ITGB2 FCGR1A TRAF1 CAVIN2 PILRA CFP AMT IL34 FLT3LG C1orf162 NIBAN3 CD48 METTL21A BTN3A2 NAA16 PDE6C TMBIM6 PNOC NCR2 MYC P2RY10 ELMO2 ISM2 CD101 NPL RETNLB VCAM1 LAMP2 HLA-DOB OGT GNAI1 SLC15A3 MGAM CSF2 CCR5 CEBPA CA2 C3AR1 KIR2DL2 HDAC9 MS4A2 MICA CDA INKA2 LST1 CD209 FYN BCL2 FN1 LCK CD27 TEX264 ICAM3 C1QB GATA3 GPR137B C5AR2 LIME1 MNDA PHLDA1 GPSM3 MAK IL1RN ANXA5 KIR2DS1 AMPD2 PQBP1 GUSB BASP1 MMP15 CD52 FES CHST15 ITGA9 GLIPR1 FABP5 UBA52 KIR2DL1 GPR25 CD3E TNFRSF11A MMP12 GFPT2 SETD7 CD72 HAPLN3 TOGARAM2 HLA-DPA1
